Gene lists read by software from the paper's tables and supplementary files (Rummagene). Names were converted to human gene symbols, whatever the organism studied; row order is not kept.

Genes (192): ABAT, ABCA10, ABCC2, ABCG1, ADAM19, ADAM8, ADH6, AKR1C1, AKR1C2, AKR1C3, ALDH3A1, ALS2CL, ANKRD18A, ANKRD23, ANO3, APLP1, ARHGAP39, ATOH1, ATP11C, B3GALT5, BEST1, BGN, BIRC7, BMPR1A, BTNL3, C17orf78, C4BPA, CA2, CCL24, CCN4, CCNJL, CDK10, CDX2, CEP112, CFAP221, CHD9NB, CHRFAM7A, CHRNA7, CLCF1, CLDN2, CLIP4, COL16A1, COMMD3-BMI1, COXFA4L3, CPNE7, CTSO, CXCL1, CXCL8, CYBRD1, CYP2C18, CYP3A7, DIPK1A, DMKN, DNAAF11, DOK7, DPEP1, DPT, DRAM1, EEF1A2, EID3, ELAPOR2, ELAVL4, EPHX1, FABP1, FABP2, FADS3, FBXL8, FFAR2, FSCN2, FZD3, G6PD, GCLM, GGH, GIMD1, GLI2, GPR75, HES7, HLA-B, HLA-F, HMOX1, HNRNPA1L2, HOPX, HSPA6, IER5L, IL17RD, IRF8, KANK2, KCP, KCTD12, LCAT, LDB3, LHFPL5, LOXL4, LPIN3, LRRC31, LYPD6, LYPD6B, LYPD8, MAGEA12, MAP2K6, MEP1A, MIB2, MKRN3, MNMIP1, MS4A8, MT1E, MT1F, MT1G, MT1X, MT2A, MX2, NICOL1, NPIPB11, NPY1R, OC90, OR51E1, P2RY1, P3H2, PADI1, PALLD, PCDHAC1, PCK1, PHLDB2, PIGR, PITPNM2, PPFIA4, PPM1K, PRLR, PRR5-ARHGAP8, PSMB9, RAB5C, RASL11A, REP15, RINL, RNF223, RPA3, RPL21, RPL41, RPS29, RTEL1, SCD, SEC31B, SERPINE1, SIK1, SIRPA, SLC1A4, SLC1A7, SLC7A2, SLC7A9, SLC9A4, SMIM44, SNTN, SNX21, SOAT1, SOCS3, SPINK4, SPMIP1, SST, SULT1A3, SULT1C3, SURF2, TAS2R5, TBC1D3I, TCN1, TENT5C, TLE2, TLR6, TM7SF2, TMCC3, TMEM132A, TMEM98, TOMM7, TPPP3, TRIM31, TRPA1, TSPOAP1, TVP23C-CDRT4, UAP1L1, UBE2L6, UGT1A3, UGT1A5, UGT1A6, UGT2A3, UGT2B15, UGT2B17, USP18, VAMP1, VCAN, WNT7B, ZNF300, ZNF469, ZNF793
Column: SYB2-19-e12113-s002.xlsx-Supplementary_data_1_The_diffe-id; SYB2-19-e12113-s001.xlsx-Supplementary_data_3_The_diffe-id

Genes (191): ABAT, ABCA10, ABCC2, ABCG1, ADAM19, ADAM8, ADH6, AKR1C1, AKR1C2, AKR1C3, ALDH3A1, ALS2CL, ANKRD18A, ANKRD23, ANO3, APLP1, ARHGAP39, ATOH1, ATP11C, B3GALT5, BEST1, BGN, BIRC7, BMPR1A, BTNL3, C17orf78, C4BPA, CA2, CCL24, CCN4, CCNJL, CDK10, CDX2, CEP112, CFAP221, CHRFAM7A, CHRNA7, CLCF1, CLDN2, CLIP4, COL16A1, COMMD3-BMI1, COXFA4L3, CPNE7, CTSO, CXCL1, CXCL8, CYBRD1, CYP2C18, CYP3A7, DIPK1A, DMKN, DNAAF11, DOK7, DPEP1, DPT, DRAM1, EEF1A2, EID3, ELAPOR2, ELAVL4, EPHX1, FABP1, FABP2, FADS3, FBXL8, FFAR2, FSCN2, FZD3, G6PD, GCLM, GGH, GIMD1, GLI2, GPR75, HES7, HLA-B, HLA-F, HMOX1, HNRNPA1L2, HOPX, HSPA6, IER5L, IL17RD, IRF8, KANK2, KCP, KCTD12, LCAT, LDB3, LHFPL5, LOXL4, LPIN3, LRRC31, LYPD6, LYPD6B, LYPD8, MAGEA12, MAP2K6, MEP1A, MIB2, MKRN3, MNMIP1, MS4A8, MT1E, MT1F, MT1G, MT1X, MT2A, MX2, NICOL1, NPIPB11, NPIPB3, NPY1R, OC90, OR51E1, P2RY1, P3H2, PADI1, PALLD, PCDHAC1, PCK1, PHLDB2, PIGR, PITPNM2, PPFIA4, PPM1K, PRLR, PRR5-ARHGAP8, PSMB9, RAB5C, RASL11A, REP15, RINL, RNF223, RPA3, RPL21, RPL41, RPS29, RTEL1, SCD, SEC31B, SERPINE1, SIK1, SIRPA, SLC1A4, SLC1A7, SLC7A2, SLC7A9, SLC9A4, SNTN, SNX21, SOAT1, SOCS3, SPINK4, SPMIP1, SST, SULT1A3, SULT1C3, SURF2, TAS2R5, TBC1D3I, TCN1, TENT5C, TLE2, TLR6, TM7SF2, TMCC3, TMEM132A, TMEM98, TOMM7, TPPP3, TRIM31, TRPA1, TSPOAP1, TVP23C-CDRT4, UAP1L1, UBE2L6, UGT1A3, UGT1A5, UGT1A6, UGT2A3, UGT2B15, UGT2B17, USP18, VAMP1, VCAN, WNT7B, ZNF300, ZNF469, ZNF793
Column: SYB2-19-e12113-s002.xlsx-Supplementary_data_1_The_diffe-Symbol; SYB2-19-e12113-s001.xlsx-Supplementary_data_3_The_diffe-Symbol

Genes (288): AAAS, ABCB10, ABCC1, ABHD5, ACLY, ADAM10, ADGRE5, AGL, AGPS, AGTPBP1, AKR1C1, ALDH18A1, ALDH7A1, AMACR, ANAPC5, ANKRD28, ANKRD54, ARF1, ARHGEF11, ARID2, ARL13B, ASB8, ATAT1, ATG12, ATP6V1E1, ATXN7, B4GALT3, BBS4, BCL7B, BCR, BDH1, BRD8, BTAF1, C2CD3, C4BPB, CCDC14, CCDC32, CCND3, CDC25B, CDHR3, CDON, CDR2, CFDP1, CHD2, CHKA, CLPB, CMSS1, COA7, COMMD6, COMT, COPB2, COX7A2L, CREB1, CRLS1, CTSH, CYSTM1, DAZAP1, DCTN1, DDC, DDX41, DHX9, DLG3, DNAJB6, DPY19L1, DRG1, DUSP8, EBPL, EHMT1, EIF2AK1, ELL3, EPHB4, ERCC5, ERN1, EXOSC2, EXT2, EYA3, EYS, FAM120A, FAM120AOS, FAM199X, FAM217B, FAM220A, FASTK, FBH1, FBXO38, FBXW4, FKBP7, FLNA, FLNB, FPGS, FRYL, FTSJ1, GAREM1, GCA, GFOD1, GRHPR, GTF2I, GUK1, H3-3B, HDGF, HM13, HNRNPR, HOXA7, HSD17B12, HSPA8, IFI44, IFT122, INIP, ITGB1BP1, ITGB4, JAK1, KANSL1, KCTD20, KDELR3, KDSR, KHDC4, KLHL42, KMT2A, LDLRAD4, LEMD3, LHFPL2, LPCAT1, LPCAT4, LPIN3, MACF1, MAD1L1, MAGED2, MAPKAP1, MARK3, MARVELD1, MCCC2, MDN1, MEAF6, MLF1, MLPH, MNMIP1, MRPS2, MTA1, MTCH2, MTIF3, MTRF1L, MVP, MYC, MYO18A, MYO1E, NAA20, NAMPT, NANS, NAV1, NCMAP, NDRG1, NDUFC1, NDUFS2, NECTIN1, NENF, NFATC3, NIT1, NNT, NOP53, NOP56, NPIPB3, NUBPL, NVL, OSBPL9, PANK2, PARP8, PBX3, PCGF6, PDCD6IP, PDLIM5, PDZD8, PHLDB1, PLCB1, PLD1, PLK3, PLXNA3, PMM2, POC1B, POFUT2, POLR2C, POU2F1, PPP2R5E, PROM2, PRR5, PRRC2C, PRSS16, PRXL2B, PSMA7, PTPRK, PYGB, QTGAL, RAB11FIP5, RAP1GAP2, RAP1GDS1, RBM3, RBM6, RNASET2, RNF220, RPRD2, RPS8, RPTOR, RUSC2, RWDD3, RYBP, SAMD4B, SBSPON, SCARB2, SELENOO, SELENOP, SEPTIN7, SERPINB1, SH3YL1, SHMT2, SIK3, SLC11A2, SLC25A22, SLC37A4, SLC43A1, SLC4A4, SLC50A1, SLC67A1, SLC6A20, SLC6A8, SLC9A6, SMAD4, SMARCA2, SNRPE, SORD, SPTLC1, ST3GAL6, ST7, STAT1, STAT2, STAT3, STPG1, SUB1, SUGP2, SYMPK, TAF1, TAF1D, TAPBPL, TBC1D1, TBC1D10A, TBCD, TDRD7, TEX264, TFF3, TIMM17A, TMEM109, TMEM11, TMEM138, TMEM254, TMEM80, TMX3, TNS3, TOP3A, TOX4, TPD52L1, TPM4, TRIM44, TRNAU1AP, TSNAX, TTC7A, TUG1, UBB, UBE3A, UBR4, UFC1, UFSP2, UHRF2, VMP1, VPS13B, VPS26C, VPS35, VRK3, WDR4, WDR45B, WWP2, YIPF6, ZBED11, ZC3H11A, ZCCHC9, ZDHHC20, ZDHHC5, ZNF146, ZNF215, ZNF644, ZSWIM8
Column: SYB2-19-e12113-s003.xlsx-Supplementary_data_2_The_diffe-Symbol

Genes (263): ABCC1, ACE, ACSM3, ADAM10, ADPRH, AGFG2, AIRIM, ALDH18A1, ALG11, ALS2, ANAPC15, ANGEL2, ANKRD49, AOPEP, APTX, ARF1, ARFGAP2, ARHGAP11A, ARL15, ARPC2, ATXN7, BARD1, BAZ2B, BCOR, BDH1, BNIP2, BUD31, C1orf159, CAMTA1, CASP8AP2, CCT8, CD2AP, CD46, CDC25B, CDR2, CEP120, CEPT1, CHD2, CHD4, CHD6, CHID1, CLPB, CLSTN3, CMBL, CMC2, COG5, COMTD1, CPNE2, CTSH, CUL4B, DAAM1, DDX17, DHRS12, DKC1, DNAJC1, DNAJC11, DNMT3A, DNPEP, DPH5, DPH7, DROSHA, ECHDC2, EEIG1, EIF2AK2, EIF3E, ELOVL1, ELP1, EPHA2, EXOC3, EXOSC3, F11R, FAM149A, FANCD2, FBXO38, FDPS, FIS1, FKBP4, FUNDC2, GABPB2, GLUL, GPATCH4, GPBP1L1, GPD1, GTF2I, H3-3B, HAUS4, HDHD5, HINFP, HLA-F, HM13, HNRNPD, HNRNPH3, HNRNPR, HSD17B11, HSD17B12, IFT56, IKZF5, ING4, ISG20, ITGB4, IWS1, KCTD3, KDM5C, KIAA0586, KITLG, KLHDC9, KPNB1, KRIT1, LAMB1, LMBR1, LMO7, LPCAT1, LPP, LRPPRC, LSM7, MAN1B1, MAN2A1, MAPKAP1, MBD5, MCM3AP, MCTS1, METTL16, MFN2, MICOS10, MLH1, MLLT3, MNMIP1, MRPL38, MRPL42, MRPS15, MRPS2, MRPS6, MTRF1L, MYEF2, MYL6B, MYO18A, NAMPT, NAP1L4, NCMAP, NDUFA5, NDUFAF4, NF1, NIT1, NOP56, NRDC, NSL1, NSMCE4A, NUBPL, OCRL, OVOL2, PACC1, PAOX, PARP8, PDE10A, PEMT, PHLDB2, PIGS, PIPOX, PKD2, PLCB4, PLCD3, PLD1, PLXNB2, PMM2, POLK, POLL, POLR3F, PPP1R13B, PPP2R2A, PRP4K, PTCH1, PTDSS2, PTPRF, PTPRK, QARS1, QRICH1, QSER1, RAP1GDS1, RASL11A, RBFA, RBM3, RIN2, RMND5A, RNF220, RRM2, RWDD2B, S100A14, S100P, S100PBP, SF1, SH3BP5L, SH3YL1, SIK3, SLC35A3, SLC35A5, SLC35D4, SLC35E1, SLC35H1, SLC37A4, SLC38A1, SLC3A2, SLC50A1, SLC67A1, SLC6A20, SMARCC1, SMOX, SNX13, SORL1, SPIN1, SPTLC1, SRPK1, SRRM1, SRSF11, SSR3, STK24, STK31, STK40, STMN1, STRN4, STX18, SUPV3L1, SYNJ2, TADA2A, TAPBPL, TAPT1, TARDBP, TBC1D4, TCTN3, TENT2, TFDP2, TGFB2, TIMM8B, TJP2, TMEM138, TMEM144, TMEM167A, TMEM54, TPM4, TRIAP1, TRNAU1AP, TSN, TTC33, TTC39A, TTC7A, TULP4, TXNDC17, UBAC2, UBE2J2, UBE3D, UPRT, VEZT, VPS26C, VPS35, WDR4, WDR45, WDR73, WWOX, YWHAQ, ZBED11, ZFAND4, ZFAND5, ZNF598, ZNF638
Column: SYB2-19-e12113-s004.xlsx-Supplementary_data_4_The_diffe-Symbol

Paper: PMC11831002
